Paper: PMC7505877
Source: Rummagene, which extracts columns of genes from supplementary tables. Genes are given as human symbols even where the study used another organism, and not in the table's order.

Column: 10875_2020_794_MOESM1_ESM.doc-2-Gene
Caption: (Fresenius-Kabi Norge, Norway) and stained for cell surface markers using fluorochrome-conjugated antibodies (Supplementary Table **S1**)  (DOC 279 kb)
Genes (82): ABCB11, ADAMTS16, ALMS1, APTX, ARID1A, ARVCF, ASCC3, ASPM, ATP5MF-PTCD1, ATRNL1, ATXN1, BMPR1B, CACNA1D, CD5, CDKN1B, CEL, CHFR, CHRNA5, CLCNKA, CLSTN2, COG4, COL4A3, COL4A4, COL6A5, CREB3L3, CYP2A6, DPM1, DST, DYSF, EXTL3, FAM20C, FCGR3B, FLNB, FMO2, FN1, FRY, GALNT12, GALNTL5, HRC, INF2, IQGAP1, KIR2DL1, KIR2DL3, KIR3DL1, KIR3DL2, KRT10, KRT2, LRP1, LRP2, LTBP2, LTK, LYST, MAGI2, MATN3, MEF2A, MESP2, MYB, MYH6, MYO6, NSUN2, PCDH15, PLCG2, PNPLA1, RAG1, RDH5, RELN, RYR2, SACS, SARDH, SI, SLC10A2, SLC26A9, SLC6A13, SMPD1, STAT6, SYNE2, TAF15, TAS2R16, TPSB2, TYMP, VPS13B, ZHX3
